Gene lists read by software from the paper's tables and supplementary files (Rummagene). Names were converted to human gene symbols, whatever the organism studied; row order is not kept.

Genes (5): AKR1D1, AMACR, CYP27A1, CYP7B1, HSD3B7
Column: WJG-23-5257.nxml--Disorder
Caption: bile acids, so early diagnosis of these disorders is very important and life-saving. Recently, Clayton[**2**]  Inherited defects of bile acids biosynthesis in humansCTXCBAS1CBAS2SPG5AFHCACBAS4CBAS3BACL deficiencyCYP7A1 deficiency

Paper: PMC5550775
